Paper: PMC6691273
Gene lists read by software from the paper's tables and supplementary files (Rummagene). Names were converted to human gene symbols, whatever the organism studied; row order is not kept.

Column: mmr-20-03-2519.nxml--Node
Caption: as they were shared and ranked in the top 15 for 4 topological characteristics (**Table III**)  Top 15 genes based on each topological characteristicFAT1FOSCDKN3aFEN1MTRLPLLPAIGFBP3TXNRD1SHBGASS1CCL2ACADSAPOFCANX
Genes (15): FOS MCM6 NDC80 DEPDC1 CDKN3 FEN1 ATAD2 RNASEH2A RFC4 CEP55 NUSAP1 UBE2C MCM4 AURKA KIF4A

Column: mmr-20-03-2519.nxml--Node_1; mmr-20-03-2519.nxml--Node_2
Genes (15): SLC10A1 ID1 SPP2 WFDC1 FNIP1 FOS RRAGD CBFA2T3 ECM1 SMAD5 CDKN3 LAMC1 SLC22A1 FAT1 CTNNA1

Column: mmr-20-03-2519.nxml--Node_3
Genes (15): ASS1 CANX FEN1 FAT1 FOS CDKN3 SHBG APOF TXNRD1 IGFBP3 ACADS MTR CCL2 LPA LPL
